Gene lists read by software from the paper's tables and supplementary files (Rummagene). Names were converted to human gene symbols, whatever the organism studied; row order is not kept.

Genes (98): ABL1, AKT1, AKT2, AKT3, ALK, ASXL1, ATM, ATRX, BAP1, BCL6, BCOR, BIRC3, BRAF, BRCA1, BRCA2, CALR, CARD11, CBL, CD79A, CD79B, CDH1, CDK4, CDKN2A, CEBPA, CIC, CSF3R, CTNNB1, DNMT3A, EGFR, EP300, ERBB2, ESR1, ETV6, EZH2, FBXW7, FGFR1, FGFR2, FGFR3, FLT3, FUBP1, GATA1, GNA11, GNAQ, GNAS, HRAS, IDH1, IDH2, JAK1, JAK2, KIT, KMT2A, KRAS, MAP2K1, MAP2K2, MET, MLH1, MPL, MTOR, MYC, MYD88, NF1, NOTCH1, NPM1, NRAS, NSD1, NTRK1, PDGFRA, PDGFRB, PIK3CA, PIK3R1, PIK3R2, PTCH1, PTEN, PTPN11, RB1, RET, RHOA, RIT1, ROS1, RUNX1, SETBP1, SF3B1, SHH, SMO, SRSF2, STAG2, STK11, SUFU, TET1, TET2, TNFAIP3, TNFRSF14, TP53, U2AF1, VHL, WNT1, WT1, ZRSR2
Column: supp_mcs.a001495_Supplemental_Table_S1.xlsx-Sheet1-CCGSv3_0
Caption: Supplemental Material

Paper: PMC5701301
